Paper: PMC9200673
Gene lists read by software from the paper's tables and supplementary files (Rummagene). Names were converted to human gene symbols, whatever the organism studied; row order is not kept.

Column: 11356_2022_18812_MOESM1_ESM.xlsx-Table_S1-Unnamed_2
Caption: ToxChip, (2) AestroChip, and (3) ComboChip. The ToxChip array (catalog no. CLAG22572, Qiagen, Table **S1**)  Supplementary file1 (486 KB)
Genes (41): CYP7B1 ALDH1A1 ALAS1 ACSL5 MSH2 FOXA1 MGMT CYP3A7 AOC1 CDKN1A TXN IGF1 SULT1B1 IL1B UGT1A9 FGF19 TTR SCD TP63 GADD45A MT4 SULT1E1 RPL4 EEF1A1 CRYAB NOS2 IL16 MGST3 PDK4 POLK SLCO1A2 THRSP MAT1A HMOX1 LSS FGA NAT2 LEAP2 BATF3 POLB APOB

Column: 11356_2022_18812_MOESM1_ESM.xlsx-Table_S3-Unnamed_2
Caption: ToxChip, (2) AestroChip, and (3) ComboChip. The ToxChip array (catalog no. CLAG22572, Qiagen, Table **S1**)  Supplementary file1 (486 KB)
Genes (9): CTSD POLB CYP7A1 LSS FOXA1 SCD FGF19 EEF1A1 RPL4

Column: 11356_2022_18812_MOESM1_ESM.xlsx-Table_S5-Table_S5_Mean_log2_fold_changes_of_all_genes_on_the_chicken_ToxChip_array_and_FDR_adjusted_p-values
Caption: ToxChip, (2) AestroChip, and (3) ComboChip. The ToxChip array (catalog no. CLAG22572, Qiagen, Table **S1**)  Supplementary file1 (486 KB)
Genes (36): TXN IL16 MT4 LSS HMOX1 FGA MGST3 EEF1A1 THRSP UGT1A9 MAT1A NAT2 ALDH1A1 TP63 MGMT G6PC1 APOB SCD LEAP2 ACSL5 TTR NOS2 IL1B MSH2 PDK4 POLB ALAS1 SULT1E1 GADD45A CDKN1A AOC1 POLK SULT1B1 CYP3A7 BATF3 FOXA1
